Gene lists read by software from the paper's tables and supplementary files (Rummagene). Names were converted to human gene symbols, whatever the organism studied; row order is not kept.

Genes (898): ABCD3, ABCF1, ABLIM1, ACADVL, ACAT1, ACIN1, ACLY, ACOT9, ACTBL2, ACTC1, ACTG1, ACTN1, ACTN4, ACTR1B, ACTR2, ACTR3, ADAR, ADH1B, AFAP1, AGR2, AHNAK, AIFM1, AKR1B10, AKR1C3, ALB, ALDH1A1, ALDH2, ALDH3A1, ALDH3A2, ALDOA, ALYREF, ANKFY1, ANKRD36, ANXA1, ANXA10, ANXA2, ANXA5, AP2A1, AP2B1, AP2M1, AP2S1, APOA1, APOA2, ARCN1, ARF3, ARF4, ARG1, ARGLU1, ARHGDIA, ARL1, ARPC1B, ARPC2, ARPC3, ARPC4, ARPC5, ARPC5L, ASPH, ATAD3A, ATP2A2, ATP2B1, ATP4A, ATP5F1A, ATP5F1B, ATP5F1C, ATP5F1D, ATP5MC3, ATP5ME, ATP5MF, ATP5MG, ATP5MK, ATP5PO, ATXN2L, BACC1, BAG2, BANF1, BASP1, BCLAF1, BMS1, BRIX1, BUB3, C11orf98, C1QBP, C1orf35, CA2, CALD1, CALM2, CALML5, CALR, CALU, CAPRIN1, CAPZA1, CAPZA2, CAPZB, CASP14, CAT, CAV1, CAV2, CAVIN1, CAVIN2, CAVIN3, CBX3, CCAR1, CCDC137, CCDC59, CCDC86, CCT2, CCT8, CD44, CD59, CDC42, CDC5L, CDH1, CDH2, CDK1, CDK9, CDSN, CENPV, CFL1, CFL2, CHCHD1, CHCHD3, CHD3, CHERP, CHLSN, CHTOP, CKAP4, CKB, CLIC1, CLINT1, CLNS1A, CLTA, CLTB, CLTC, CMAS, CNBP, CNOT12, CNP, CNTN1, COIL, COL18A1, COL1A1, COL6A1, COL6A2, COL6A3, COPA, COPE, COPRS, CORO1C, COX4I1, COX5B, CPSF1, CPSF6, CPSF7, CSNK2B, CSRP1, CSTA, CSTF2, CTNNA1, CTNNB1, CTNND1, CTSD, CTTN, CYB5B, CYC1, CYP2R1, DAD1, DAP3, DAPK1, DBN1, DCD, DCN, DCTN2, DCTN4, DDX1, DDX17, DDX18, DDX21, DDX23, DDX24, DDX27, DDX39B, DDX3X, DDX46, DDX47, DDX5, DDX50, DDX54, DDX60, DEFA1, DEK, DES, DHX15, DHX30, DHX37, DHX9, DIMT1, DKC1, DLG5, DNAJA1, DNAJA3, DNAJB11, DNAJB12, DNAJC10, DOCK7, DPM1, DPY30, DSC1, DSG1, DSG2, DSP, DSTN, DYNLL1, EBNA1BP2, EEF1A1, EEF1B2, EEF1D, EEF2, EFHD2, EFTUD2, EIF2AK2, EIF2S2, EIF2S3, EIF3F, EIF4A2, EIF4A3, EIF4B, EIF5A, EIF5B, EIF6, ELAVL1, EMD, ENO1, ERH, ERLIN1, EWSR1, EXOSC1, EXOSC10, EXOSC3, EXOSC7, EXOSC8, EXOSC9, EZR, FAM120A, FASN, FAU, FBL, FBXO41, FGA, FGB, FGG, FIP1L1, FLII, FLNA, FLNB, FLOT1, FLOT2, FN1, FTH1, FTSJ3, FUS, FXR1, FXR2, G3BP1, G3BP2, G6PD, GAPDH, GAR1, GATAD2A, GLB1, GLYR1, GNAS, GNB2, GNL3, GPATCH4, GPRC5A, GSN, GSR, GTF2F1, GTF3C5, GTPBP4, H1-0, H1-10, H1-2, H1-3, H1-5, H2AC4, H2AZ1, H2BC11, H2BC12, H3-7, H3C1, H4C1, HACD3, HADHA, HADHB, HBA1, HBB, HBD, HBG1, HDAC2, HDGFL2, HELZ2, HEXIM1, HLA-A, HMGA1, HMGN1, HNRNPA0, HNRNPA1, HNRNPA2B1, HNRNPA3, HNRNPAB, HNRNPC, HNRNPD, HNRNPDL, HNRNPF, HNRNPH1, HNRNPH3, HNRNPK, HNRNPL, HNRNPM, HNRNPR, HNRNPU, HNRNPUL1, HNRNPUL2, HP1BP3, HRNR, HSD17B10, HSP90AA1, HSP90AB1, HSP90B1, HSPA1A, HSPA5, HSPA8, HSPA9, HSPB1, HSPD1, HSPE1, IDH1, IDH2, IDH3B, IFI16, IFI27, IFIT1, IGF2BP1, IGF2BP3, IK, IKBIP, ILF2, ILF3, IMMT, IMP3, IMPDH2, INA, INO80, IQGAP1, IRAG2, ISG15, ITPR3, ITPRID2, JAK1, JUP, KCMF1, KCTD5, KHDRBS1, KHSRP, KIAA1671, KIF11, KNOP1, KPLCE, KPRP, LACTB, LARP1, LARP7, LASP1, LDHA, LDHB, LGALS1, LGALS3BP, LIG3, LIMA1, LIMCH1, LIPF, LMNA, LMNB1, LMNB2, LMO7, LRPPRC, LRRC59, LRRFIP1, LRRFIP2, LSM12, LSR, LUC7L2, LUC7L3, LUZP1, LYAR, MAGOH, MAGOHB, MAIP1, MAK16, MAP1B, MAP7, MAPRE1, MAPRE3, MAT2A, MATR3, MCM3, MCM7, MDH1, MDH2, MISP, MLPH, MPDU1, MPHOSPH10, MPRIP, MRE11, MRM1, MRPL11, MRPL12, MRPL19, MRPL41, MRPL44, MRPL46, MRPL57, MRPS11, MRPS14, MRPS15, MRPS17, MRPS18A, MRPS18B, MRPS2, MRPS22, MRPS23, MRPS26, MRPS27, MRPS28, MRPS31, MRPS33, MRPS34, MRPS35, MRPS6, MRPS7, MRPS9, MRTO4, MSN, MT-CO2, MTDH, MTFR1, MTOR, MTREX, MVP, MX2, MYADM, MYBBP1A, MYCBP, MYEF2, MYH10, MYH14, MYH9, MYL12B, MYL6, MYL6B, MYO18A, MYO19, MYO1B, MYO1C, MYO1D, MYO1E, MYO5A, MYO5C, MYO6, NACA, NAP1L1, NAT10, NCBP1, NCBP2, NDUFA11, NEXN, NFS1, NHP2, NIFK, NIP7, NKRF, NME1, NOC4L, NOLC1, NONO, NOP14, NOP16, NOP2, NOP56, NOP58, NPM1, NSA2, NSRP1, NSUN2, NT5E, NUCLEOLIN, NUDT21, NUMA1, OAS3, OASL, ODR4, OGN, P4HB, PABPC1, PABPC4, PABPN1, PALM2AKAP2, PARP4, PAWR, PCBP1, PCBP2, PCDHA9, PCM1, PDCD11, PDCD6IP, PDHB, PDIA3, PDIA4, PDIA6, PELP1, PES1, PEX14, PFKFB3, PFN1, PFN2, PGA3, PGAM1, PGAM5, PGC, PHB1, PHB2, PHF5A, PHLDB2, PIGG, PIP, PKM, PKP3, PLAUR, PLEC, PLEKHA6, PLEKHG3, PLRG1, PLS1, PLS3, PNN, PNO1, POLDIP3, POLG, POLR1C, POLR1E, POLR1G, PON2, POTEJ, PPAN, PPHLN1, PPIA, PPIB, PPM1B, PPM1G, PPP1CB, PPP1CC, PPP1R12A, PPP1R9A, PPP1R9B, PPP2R2A, PRDX1, PRDX2, PRDX3, PRDX5, PRDX6, PRKDC, PRMT1, PRMT5, PRPF19, PRPF31, PRPF4, PRPF40A, PRPF6, PRPF8, PSIP1, PSMA4, PSMD3, PSMD4, PSMD8, PSPC1, PTBP1, PTBP3, PUF60, PURA, PWP1, QARS1, RAB14, RAB1A, RAB5C, RACK1, RAI14, RALY, RAN, RANBP2, RBBP4, RBBP6, RBM10, RBM14, RBM15, RBM17, RBM25, RBM28, RBM39, RBM4, RBM8A, RBMX, RCL1, RCN1, RCN2, RIF1, RIOX1, RMP24, RNPS1, RPF2, RPL10, RPL10A, RPL11, RPL12, RPL13, RPL13A, RPL14, RPL15, RPL17, RPL18, RPL18A, RPL19, RPL21, RPL22, RPL23, RPL23A, RPL24, RPL26, RPL27, RPL27A, RPL28, RPL29, RPL3, RPL30, RPL31, RPL32, RPL34, RPL35, RPL35A, RPL36, RPL36A, RPL36AL, RPL37A, RPL38, RPL4, RPL5, RPL6, RPL7, RPL7A, RPL7L1, RPL8, RPL9, RPLP0, RPLP1, RPLP2, RPN1, RPS11, RPS12, RPS13, RPS14, RPS15, RPS15A, RPS16, RPS17, RPS18, RPS19, RPS2, RPS20, RPS21, RPS23, RPS24, RPS25, RPS26, RPS27A, RPS27L, RPS28, RPS29, RPS3, RPS3A, RPS4X, RPS5, RPS6, RPS7, RPS8, RPS9, RPSA, RRBP1, RRP15, RRP1B, RRS1, RSL1D1, RTCB, RTRAF, S100A10, S100A11, S100A6, S100A9, SAFB2, SAMM50, SAP18, SAR1A, SARS2, SART1, SCAF11, SCRIB, SCYL2, SDF4, SEC61B, SEC62, SEPTIN7, SERBP1, SERPINH1, SF1, SF3A1, SF3A3, SF3B1, SF3B2, SF3B3, SF3B4, SF3B5, SF3B6, SFPQ, SGPL1, SHKBP1, SIPA1L1, SIPA1L3, SLC25A1, SLC25A10, SLC25A11, SLC25A13, SLC25A3, SLC25A4, SLC25A5, SLC25A6, SLC3A2, SLTM, SMU1, SND1, SNRNP200, SNRNP40, SNRNP70, SNRPA, SNRPA1, SNRPB, SNRPB2, SNRPC, SNRPD1, SNRPD2, SNRPD3, SNRPE, SNRPF, SNU13, SNW1, SON, SPECC1, SPECC1L, SPIN1, SPON1, SPTAN1, SPTBN1, SPTY2D1, SQOR, SQSTM1, SRP14, SRP68, SRP9, SRRM1, SRRM2, SRRT, SRSF1, SRSF10, SRSF2, SRSF3, SRSF4, SRSF5, SRSF6, SRSF7, SRSF9, SSB, SSBP1, SSR1, STAT1, STAU1, STK38L, STOM, STOML2, SUB1, SUCLG1, SUCLG2, SUPT16H, SURF6, SVIL, SYNC, SYNCRIP, SYNM, SYNPO, TAF15, TAGLN, TAGLN2, TARS2, TBL2, TCOF1, TECR, TERF2, TF, TFRC, TGM2, TGM3, THOC6, THRAP3, TIMM50, TJP1, TJP2, TJP3, TKT, TMED10, TMOD3, TMPO, TMSB4X, TMT1A, TOP1, TPI1, TPM1, TPM2, TPM3, TPM4, TPR, TPSAB1, TRA2A, TRA2B, TRAF4, TRAM1, TRIM21, TRIM26, TRIM28, TRIR, TRMT10C, TUBA1B, TUBA4A, TUBA8, TUBB, TUBB4B, TUFM, TWF1, TWF2, TXN, TXNDC12, TXNDC5, U2AF1, U2AF2, U2SURP, UBE2NL, UBTF, UGDH, UPF1, UQCR10, UQCRC2, UQCRQ, UTP18, VAPA, VCP, VDAC1, VDAC2, VIM, WDR1, WDR12, WDR18, WDR3, WDR77, WTAP, XRCC5, XRCC6, XRN2, YBX1, YBX3, YLPM1, YWHAB, YWHAE, YWHAG, ZC3H14, ZC3H18, ZC3HAV1, ZFR, ZNF185, ZNF207, ZNF326, ZNF787
Column: mmc1.xlsx-Protein-Control-Gene_Name

Genes (1076): ABCA13, ABCD3, ABCF1, ABCF2, ABLIM1, ACIN1, ACLY, ACOT9, ACTB, ACTBL2, ACTC1, ACTG1, ACTL6A, ACTN1, ACTN4, ACTR10, ACTR2, ACTR3, ADAM10, ADAR, ADNP, AGR2, AHNAK, AHNAK2, AIFM1, AIFM2, AIMP2, AKAP13, AKAP17A, AKAP8, AKR1B10, AKR1C2, AKR1C3, ALB, ALDH1A1, ALDH3A1, ALDH3A2, ALYREF, AMOTL1, ANKFY1, ANKRD36, ANXA1, ANXA2, ANXA7, AP2A1, AP2A2, AP2B1, AP2M1, APOBEC3C, ARCN1, ARF3, ARF4, ARHGAP11A, ARHGAP21, ARMCX3, ARPC1A, ARPC1B, ARPC2, ARPC3, ARPC4, ARPC5, ARPC5L, ASPH, ATAD3A, ATAD3B, ATIC, ATP2A2, ATP5F1A, ATP5F1C, ATP5MF, ATP5MK, ATP5PB, ATP5PO, ATXN2L, BACC1, BAG2, BANF1, BASP1, BCAS2, BCLAF1, BMPR2, BMS1, BOP1, BRIX1, BTF3, BUB3, BYSL, C11orf98, C1QBP, C1orf167, C8orf33, CAD, CALD1, CALM2, CALU, CAMK2D, CAPN2, CAPRIN1, CAPZA1, CAPZA2, CAPZB, CASK, CAV1, CAV2, CAVIN1, CAVIN2, CBX5, CBX8, CCAR1, CCAR2, CCDC137, CCDC85A, CCDC86, CCT2, CCT3, CCT6A, CCT7, CD44, CD59, CDC42, CDC42BPB, CDC5L, CDH2, CEBPZ, CENPT, CENPV, CFAP20, CFL1, CFL2, CHCHD3, CHD3, CHERP, CHLSN, CHMP5, CHTOP, CIRBP, CKAP4, CLTA, CLTC, CMAS, CMSS1, CNBP, CNP, COIL, COL18A1, COPA, COPE, CORO1B, CORO1C, CORO2A, CPSF1, CPSF4, CPSF6, CPSF7, CSNK1A1, CSNK1G1, CSNK2A1, CSNK2B, CSRP1, CSTF1, CTCF, CTNNA1, CTNNB1, CTNND1, CTTN, DAP3, DAPK1, DAPK3, DBN1, DCAF13, DCAF7, DCTN2, DCTN4, DDX1, DDX17, DDX18, DDX21, DDX23, DDX24, DDX27, DDX28, DDX31, DDX39B, DDX3X, DDX41, DDX46, DDX47, DDX5, DDX50, DDX51, DDX52, DDX54, DDX55, DDX56, DDX6, DDX60, DECR1, DECR2, DEK, DHCR24, DHX15, DHX30, DHX36, DHX37, DHX9, DIMT1, DKC1, DLG5, DMTN, DNAJA1, DNAJA2, DNAJA3, DNAJB11, DNAJC1, DNAJC10, DNAJC13, DNTTIP2, DOCK7, DPM1, DPY30, DSG2, DSP, DST, DSTN, DTX3L, DYNC1H1, DYNLL1, EBNA1BP2, EBP, EDC4, EEF1A1, EEF1B2, EEF1D, EEF1G, EEF2, EFCAB13, EFHD2, EFTUD2, EHD2, EIF1AY, EIF2AK2, EIF2S1, EIF2S2, EIF2S3, EIF3A, EIF3CL, EIF4A1, EIF4A3, EIF4B, EIF4G1, EIF5A, EIF5B, EIF6, ELAVL1, ELAVL4, EMD, ENO1, EPB41L1, EPHA2, EPRS1, ERBIN, ERH, ESYT2, EXD2, EXOSC10, EXOSC2, EXOSC3, EXOSC4, EXOSC6, EXOSC7, EXOSC8, EXOSC9, EZR, FAF2, FAM120A, FARP1, FARS2, FASN, FAU, FBL, FCF1, FIP1L1, FLII, FLNA, FLNB, FLOT2, FMR1, FN1, FNDC3B, FOXRED1, FRMPD3, FSCN1, FTH1, FTSJ3, FUBP3, FUS, FXR1, FXR2, FYTTD1, G3BP1, G3BP2, G6PD, GAPDH, GAR1, GATAD2A, GLB1, GLG1, GLYR1, GNAS, GNB1, GNL2, GNL3, GNL3L, GPRC5A, GRAMD1A, GRSF1, GSN, GTF2F1, GTF2I, GTF3C1, GTF3C2, GTF3C4, GTPBP10, GTPBP4, H1-0, H1-10, H1-2, H1-3, H1-4, H1-5, H2AC4, H2AX, H2AZ1, H2BC11, H2BC12, H3C1, H4C1, HACD3, HADHA, HADHB, HBA1, HBD, HDAC2, HEATR1, HELZ2, HERC5, HIP1, HKDC1, HMGA1, HMGN1, HNRNPA0, HNRNPA1, HNRNPA2B1, HNRNPA3, HNRNPAB, HNRNPC, HNRNPD, HNRNPDL, HNRNPF, HNRNPH1, HNRNPH2, HNRNPH3, HNRNPK, HNRNPL, HNRNPLL, HNRNPM, HNRNPR, HNRNPU, HNRNPUL1, HNRNPUL2, HP1BP3, HRNR, HS2ST1, HSD17B10, HSD17B11, HSP90AB1, HSP90B1, HSPA1A, HSPA2, HSPA5, HSPA8, HSPA9, HSPB1, HSPD1, HSPE1, HSPH1, IFI16, IFI27, IFIT1, IFIT2, IFIT3, IGF2BP1, IGF2BP3, IK, ILF2, ILF3, IMMT, IMP3, IMP4, INA, INPP5K, IQGAP1, ISG15, ISG20, ITPR3, ITPRID2, JUP, KARS1, KHDRBS1, KHSRP, KIAA1671, KIF2A, KIFC1, KIFC3, KNOP1, KPNA2, KPNB1, KRR1, KTN1, LACTB, LARP1, LARP4, LARP7, LAS1L, LASP1, LDHB, LGALS1, LGALS3BP, LIG3, LIMA1, LIMCH1, LMNA, LMNB1, LMNB2, LMO7, LONP2, LONRF1, LRCH1, LRPPRC, LRRC59, LRRC8A, LRRFIP1, LRRFIP2, LSG1, LSM14A, LSM4, LUC7L2, LUC7L3, LUZP1, LYAR, LZTS2, MACF1, MACROH2A1, MAGOHB, MAIP1, MAK16, MAP1B, MAP7, MARS1, MAT2A, MATR3, MCM3, MCM5, MCM7, MGST3, MICAL3, MISP, MKI67, MOGS, MOV10, MPHOSPH10, MPRIP, MRM1, MRM3, MRPL11, MRPL12, MRPL14, MRPL16, MRPL17, MRPL37, MRPL38, MRPL4, MRPL44, MRPL46, MRPL47, MRPL48, MRPL49, MRPL50, MRPL53, MRPL55, MRPS10, MRPS11, MRPS14, MRPS15, MRPS17, MRPS2, MRPS21, MRPS22, MRPS23, MRPS24, MRPS25, MRPS26, MRPS27, MRPS28, MRPS31, MRPS33, MRPS34, MRPS35, MRPS6, MRPS7, MRPS9, MRTO4, MSI2, MSN, MTCL1, MTDH, MTFR1, MTPAP, MTREX, MTX2, MUC5B, MVP, MX1, MX2, MYADM, MYBBP1A, MYEF2, MYH10, MYH14, MYH9, MYL12B, MYL6, MYL6B, MYLK, MYO15B, MYO18A, MYO19, MYO1B, MYO1C, MYO1D, MYO1E, MYO5A, MYO5C, MYO6, NACA, NAP1L1, NAT10, NCKAP1, NELFB, NEMF, NEXN, NGDN, NHP2, NIFK, NIP7, NIPAL4, NKRF, NME4, NNMT, NOC2L, NOC3L, NOL10, NOL11, NOL6, NOLC1, NOM1, NONO, NOP14, NOP16, NOP2, NOP53, NOP56, NOP58, NPM1, NPM3, NSA2, NSUN2, NSUN5, NT5E, NTHL1, NUCLEOLIN, NUDT21, NUFIP2, NUMA1, NUMB, NUP153, NUP42, NXF1, OAS1, OAS2, OAS3, OASL, ODR4, OSBPL3, P4HB, PA2G4, PABPC1, PABPC4, PABPN1, PAF1, PALM2AKAP2, PARP1, PARP14, PARP4, PARP9, PAWR, PCBP1, PCBP2, PCED1B, PCM1, PDCD11, PDCD6IP, PDF, PDIA3, PDIA6, PDLIM1, PDLIM7, PELP1, PES1, PEX14, PFKP, PFN2, PGAM5, PHB2, PHF5A, PHF6, PHLDB2, PIGG, PKM, PKP2, PKP3, PLD1, PLEC, PLEKHA6, PLEKHG3, PLRG1, PLS1, PLS3, PNN, PNO1, PNPLA6, POLDIP3, POLR1A, POLR1C, POLR1E, POLR1G, POLR2B, POLR2H, POLRMT, POTEJ, PPAN, PPHLN1, PPIB, PPIH, PPIL1, PPL, PPM1B, PPP1CA, PPP1CB, PPP1CC, PPP1R12A, PPP1R18, PPP1R9A, PPP1R9B, PPP2R2D, PRC1, PRDX1, PRDX3, PRDX4, PRKDC, PRKRA, PRMT1, PRMT5, PRP4K, PRPF19, PRPF3, PRPF31, PRPF4, PRPF40A, PRPF6, PRPF8, PRRC2C, PSIP1, PSME2, PSPC1, PTBP1, PTBP3, PTCD3, PTDSS1, PTRH2, PTX4, PUF60, PUM3, PURB, PWP1, PYM1, RAB15, RAB5C, RAC2, RACK1, RAI14, RALY, RAN, RANBP2, RARS1, RBBP4, RBBP6, RBM10, RBM12B, RBM14, RBM15, RBM19, RBM25, RBM27, RBM28, RBM3, RBM39, RBM4, RBM47, RBM7, RBM8A, RBMX, RCC2, RCL1, RCN1, RCN2, RECQL, REPIN1, RFC1, RIOX1, RIOX2, RMP24, RNF114, RNF213, RNH1, RNMT, RNPS1, RPF1, RPF2, RPL10, RPL10A, RPL11, RPL12, RPL13, RPL13A, RPL14, RPL15, RPL17, RPL18, RPL18A, RPL19, RPL21, RPL22, RPL23, RPL23A, RPL24, RPL26, RPL27, RPL27A, RPL28, RPL29, RPL3, RPL30, RPL31, RPL32, RPL34, RPL35, RPL35A, RPL36, RPL36A, RPL37A, RPL38, RPL4, RPL5, RPL6, RPL7, RPL7A, RPL7L1, RPL8, RPL9, RPLP0, RPLP1, RPLP2, RPP30, RPP38, RPS10, RPS11, RPS12, RPS13, RPS14, RPS15, RPS15A, RPS16, RPS17, RPS18, RPS19, RPS2, RPS20, RPS21, RPS23, RPS24, RPS25, RPS26, RPS27, RPS27A, RPS27L, RPS28, RPS29, RPS3, RPS3A, RPS4X, RPS5, RPS6, RPS7, RPS8, RPS9, RPSA, RRBP1, RRP1, RRP12, RRP15, RRP1B, RRP8, RRP9, RRS1, RSL1D1, RTCB, RTN4, RTRAF, RTTN, RUVBL1, RUVBL2, S100A10, S100A4, S100A6, SACK1H, SAFB2, SAMHD1, SAMM50, SAP18, SAPCD2, SARS2, SART1, SART3, SCAF4, SCRIB, SCYL2, SEC13, SEC31A, SEC62, SEPTIN7, SEPTIN9, SERBP1, SERPINE1, SERPINH1, SF1, SF3B1, SF3B2, SF3B3, SF3B4, SF3B5, SFPQ, SGPL1, SHKBP1, SHTN1, SIPA1L1, SIPA1L3, SKP1, SLC25A1, SLC25A10, SLC25A11, SLC25A12, SLC25A13, SLC25A3, SLC25A5, SLC25A6, SLC27A4, SLC2A1, SLC3A2, SLTM, SMARCA1, SMARCA4, SMARCC2, SMC1A, SMC3, SMNDC1, SMU1, SND1, SNRNP200, SNRNP40, SNRNP70, SNRPA, SNRPA1, SNRPB, SNRPB2, SNRPC, SNRPD1, SNRPD2, SNRPD3, SNRPE, SNTB2, SNU13, SNW1, SP100, SP110, SPATS2L, SPECC1, SPECC1L, SPTAN1, SPTBN1, SPTBN2, SQOR, SQSTM1, SRP14, SRP68, SRP72, SRP9, SRRM1, SRRM2, SRRT, SRSF1, SRSF10, SRSF2, SRSF3, SRSF4, SRSF5, SRSF6, SRSF7, SRSF9, SSB, SSBP1, SSRP1, STAT1, STAU1, STK38, STOM, STRAP, STRBP, SUGP2, SUPT16H, SURF6, SVIL, SYNCRIP, SYNM, SYNPO, TAF15, TARDBP, TBL2, TBL3, TCOF1, TECR, TEFM, TEX10, TFB1M, TFG, TFRC, TGFBI, TGM2, THOC5, THOC6, THRAP3, TIMM13, TIMM50, TJP1, TJP2, TLN1, TMOD3, TMPO, TNIK, TNS3, TOP1, TOP2A, TOR4A, TPM1, TPM2, TPM3, TPM4, TPR, TPRN, TRA2A, TRA2B, TRAFD1, TRAM1, TRIM21, TRIM25, TRIM28, TRIP12, TRIP4, TRMT10C, TRMT1L, TRMT6, TRMT61A, TSLIG3A, TSPAN10, TSR1, TTC9, TUBA1A, TUBA4A, TUBA8, TUBB, TUBB3, TUBB4B, TUFM, TWF1, TXN, TXNDC12, U2AF1, U2AF2, U2SURP, UACA, UBAP2L, UBTF, UGDH, UHRF1, UNC45A, UPF1, UQCR10, UQCRC2, USP17L15, USP39, UTP11, UTP14A, UTP15, UTP18, UTP20, UTP3, UTP4, VAPA, VASP, VCP, VDAC2, VIM, WASHC5, WDR12, WDR18, WDR3, WDR36, WDR43, WDR46, WDR5, WDR55, WDR74, WDR75, WDR77, WDR82, WTAP, XRCC5, XRCC6, XRN2, YBX1, YBX3, YES1, YTHDC1, YTHDC2, YWHAB, YWHAE, YWHAG, YWHAQ, YWHAZ, ZC3H18, ZC3H4, ZC3H7A, ZC3HAV1, ZCCHC8, ZFR, ZNF185, ZNF207, ZNF280C, ZNF316, ZNF326, ZNF337, ZNF484, ZNF512, ZNF592, ZNF787, ZSCAN31
Column: mmc1.xlsx-Protein-OE-Gene_Name

Paper: PMC12455121
